Paper: PMC11031396 (part 1 of 4)
Gene lists read by software from the paper's tables and supplementary files (Rummagene). Names were converted to human gene symbols, whatever the organism studied; row order is not kept.

Column: 43587_2024_607_MOESM3_ESM.xlsx-Granulosa_cell_subtype-Unnamed_0; 43587_2024_607_MOESM3_ESM.xlsx-Granulosa_cell_subtype-gene
Genes (1033): A2M AAMDC ABAT ABRACL ACAA1 ACAA2 ACAT2 ACSL4 ACSM3 ACTA2 ACTB ACTG1 ACTR3 ADAM17 ADAMTS1 ADAMTS12 ADAMTS4 ADAMTS5 ADCY3 ADGRG1 ADIRF AHNAK AK1 AKAP12 AKAP9 ALAS1 ALDH1A1 ALDH9A1 AMD1 AMH AMHR2 AMOTL2 ANGPTL4 ANKRD37 ANP32B ANPEP ANXA1 ANXA6 AP2S1 APMAP APOA1 APOC1 APOE ARF3 ARF5 ARF6 ARG2 ARHGAP5 ARID5A ARID5B ARL2BP ARL4D ARL6IP1 ARPC1B ARPC2 ARPC3 ARPC5 ARRDC3 ARX ASPH ASPM ATOX1 ATP1A1 ATP1B3 ATP5F1B ATP5F1C ATP5F1E ATP5IF1 ATP5MC1 ATP5MC2 ATP5MC3 ATP5MF ATP5PB ATP5PF ATP6AP2 ATP6V0B ATP6V1G1 ATRX AURKAIP1 AVPI1 B2M BACC1 BAMBI BANF1 BBS2 BCAT1 BCL11A BEX1 BEX3 BEX4 BHLHE40 BLOC1S1 BMPR2 BORCS7 BSDC1 BST2 BTF3L4 BTG1 BTG2 BTG3 BTNL9 BUB1 C11orf96 C12orf57 C19orf33 C1QBP C1R C1S C1orf141 C4BPB C7 CALB2 CALCOCO2 CALM1 CALM2 CALR CAMK2N1 CAMTA1 CANX CARHSP1 CASP6 CAV2 CBX3 CCDC34 CCDC69 CCN1 CCN2 CCN5 CCNB1 CCND2 CCNH CCT3 CCT5 CCT6A CD47 CD55 CD74 CD9 CD99 CDH11 CDH2 CDH3 CDK1 CDKN1A CDKN1C CEBPB CEBPD CENATAC CENPF CENPW CFH CFHR1 CFI CFL1 CHCHD10 CHCHD6 CHD1 CHGB CHL1 CHMP1B CHST1 CIAO2B CIRBP CITED2 CITED4 CKAP2 CKAP5 CKB CKS1B CKS2 CLEC2B CLIC1 CLSTN2 CLU CMTM3 CMTM6 CMTM8 CMYA5 COL11A1 COL12A1 COL15A1 COL1A1 COL1A2 COL3A1 COL4A1 COL4A2 COL4A4 COL6A1 COL6A2 COL6A3 COLEC11 COMMD4 COMMD6 COPE COPZ1 COTL1 COX5A COX5B COXFA4 CPEB4 CPXM1 CREG1 CREM CSRP2 CTNNAL1 CTNNB1 CTRL CTSA CTSC CTSL CTSS CTSV CXXC5 CYB561A3 CYB5A CYB5R3 CYBRD1 CYCS CYP11A1 CYP17A1 CYP51A1 DAAM1 DAB2 DAG1 DAPL1 DBI DCN DDAH2 DDB1 DDIT4 DDX24 DHCR24 DHCR7 DHH DHX29 DIAPH3 DIRAS3 DKC1 DLC1 DLK1 DMAC1 DNAJA1 DNAJB1 DNPH1 DPF3 DPP7 DPYSL3 DSE DSP DTYMK DUSP1 DUSP2 DUSP6 DUT DYNLL1 DYNLRB1 DYNLT1 EBP ECH1 ECHDC3 EEF1B2 EGR2 EGR4 EIF1 EIF1B EIF4A3 EIF4B EIF4EBP1 EIF4G1 EIF5A ELK1 ELOB EMID1 EML5 EMP3 EMX2 ENAH ENC1 ENDOD1 ENG ENO1 EPDR1 EPHX1 ERH ETNK2 ETS1 ETS2 EXTL2 F3 FABP5 FADS1 FAM110C FAM120A FAM204A FAM32A FAM78A FAT1 FAU FBN1 FDFT1 FDPS FDX1 FDXR FEZ2 FHL2 FHOD3 FIBP FILIP1L FKBP1A FKBP3 FKBP9 FLNA FLNB FLYWCH2 FNDC10 FOSB FOXL2 FRMD3 FRMD4B FRZB FSCN1 FST FSTL1 FXYD1 G6PD GABARAPL1 GADD45A GALNT18 GAPDH GAS6 GATA4 GATM GBP2 GBP4 GCC2 GEM GJA1 GMNN GNAI1 GNG5 GPRC5A GPX3 GRAMD1B GRB14 GREM1 GRHPR GRIK1 GRN GSDMD GSS GSTA1 GSTA4 GSTK1 GSTM5 GSTP1 GUCY1A2 GYPC H2AZ1 H3-3A H3-3B H4C3 HADHB HDAC2 HDHD3 HERC2 HES1 HEXIM1 HEY2 HHIP HIF1A HINT1 HLA-A HLA-B HLA-C HLA-DRA HLA-DRB1 HLA-E HM13 HMG20B HMGB1 HMGB2 HMGB3 HMGCR HMGCS1 HMGN1 HMGN2 HMGN3 HMOX1 HNRNPD HNRNPDL HNRNPR HOPX HS2ST1 HS3ST1 HS6ST1 HSD17B1 HSDL2 HSP90AA1 HSP90AB1 HSP90B1 HSPA1A HSPA1B HSPA5 HSPA8 HSPB1 HSPB6 HSPG2 HSPH1 HTRA1 HUWE1 ID2 ID3 ID4 IDI1 IER3 IER5L IFI27 IFI27L1 IFI35 IFI6 IFITM1 IFITM3 IFNGR2 IGF2BP2 IGFBP2 IGFBP4 IGFBP5 IGFBP7 IL10RB IL32 IL6ST ILF2 ING1 INHA INHBB INSL3 INSR IP6K2 IRF1 IRF2BPL IRF8 IRS1 IRS2 IRX5 ISYNA1 ITGA6 ITGB1 ITGB5 ITM2A ITM2B ITPR1 IVNS1ABP JAG1 JCAD JPT1 JUNB JUND KCNMA1 KCTD12 KIF21A KLF4 KLF6 KLHL4 KPNA2 KRT18 KRT19 KRT8 KTN1 LAMA1 LAMA4 LAMB1 LAMC1 LAMP5 LAMTOR5 LAP3 LAPTM4A LAPTM4B LCMT1 LDHB LDLR LEPROTL1 LGALS1 LGALS3 LGALS3BP LHCGR LHFPL6 LIMA1 LIMS1 LIMS2 LIPH LITAF LMBR1L LMNA LPGAT1 LPIN2 LPL LRAT LRP1 LRP5 LRRC75A LRRC8C LSM2 LSM3 LSM4 LSM5 LSM7 LTBP4 LUM LY6E LYN MACROH2A1 MACROH2A2 MAD2L1 MAFF MAGED1 MAGED2 MANF MAOB MAP4K4 MARCKS MARCKSL1 MATN2 MBNL2 MCL1 MCM5 MDK ME2 MED13L MEF2C METAP2 MEX3B MFAP2 MFAP4 MGARP MGP MGST2 MGST3 MICOS10 MIDN MIF MIMS2 MLF1 MMP2 MPC2 MPG MRPL14 MRPL16 MRPL51 MRPS18C MRPS6 MSH6 MSMO1 MT-CO2 MT-ND3 MT1E MT1F MTCH1 MTDH MTMR2 MTUS1 MVD MXRA7 MXRA8 MYC MYEF2 MYL12A MYL12B MYL6 MYL7 MYL9 MYO10 MYO1B MYO6 MZT2B NACA NAMPT NBL1 NCLN NDFIP1 NDP NDUFA1 NDUFA3 NDUFA7 NDUFAB1 NDUFB11 NDUFB3 NDUFB5 NDUFB9 NDUFS5 NECTIN1 NEIL1 NFIL3 NFKBIA NICOL1 NID2 NME1 NME4 NOP53 NOSTRIN NPC1 NPM1 NR2F2 NR4A1 NR4A2 NR4A3 NR5A1 NR5A2 NRIP1 NRP1 NSA2 NSG1 NUCKS1 NUDC NUP214 NUSAP1 OAF ODC1 OLFML3 ORAI3 OSBPL1A OSGIN2 OSTC P3H2 P4HB PAFAH1B3 PALM2AKAP2 PALMD PAM16 PAPSS2 PARP1 PBX1 PBXIP1 PCBP1 PCDH17 PCNA PCOLCE PCSK6 PDCD4 PDE10A PDGFA PDGFC PDGFRA PDHB PDIA3 PDIA6 PDLIM1 PDLIM3 PEG3 PFDN5 PFN1 PGAM1 PGK1 PGM1 PGM2 PGP PGRMC1 PHACTR2 PHEX PHF6 PHLDA1 PHPT1 PKDCC PKM PLA2G12A PLAAT3 PLAGL1 PLAT PLAUR PLEKHJ1 PLIN3 PLP1 PLPP3 PLS3 PNPLA2 PNRC1 POLR2L POMP PON2 POR PPA1 PPARG PPHLN1 PPIA PPIB PPIC PPIF PPIL4 PPP1CA PPP1R12B PPP1R13L PPP1R14A PPP1R14B PPP1R1A PPP3CA PPP4C PRAME PRDM1 PRDX1 PRDX2 PRDX3 PRELP PRKAR1A PRKAR2B PRMT1 PRNP PROCR PROK1 PROX1 PRPS2 PRR15 PRRT1 PRSS23 PRXL2A PSAP PSD3 PSMA3 PSMA4 PSMA7 PSMB10 PSMB3 PSMB5 PSMB6 PSMD2 PTCH1 PTCH2 PTMA PTPN1 PTPN14 PTRH1 PTRHD1 PTTG1 PTTG1IP PUF60 PWWP3A PWWP3B PXDN RAB2A RAB5IF RAD21 RAD23B RALB RALGAPA2 RAN RANBP1 RAP2B RARRES2 RASD1 RBBP6 RBP1 RBX1 RCN2 RDX REEP6 REL REPIN1 RGCC RGS10 RGS2 RHBDD2 RHOB RHOBTB3 RIMKLB RIMS4 RNASE1 RNASE4 RNASEH2C RND3 RNF187 RNF19A RNF7 ROMO1 RPAIN RPL10 RPL10A RPL11 RPL13 RPL13A RPL14 RPL15 RPL17 RPL18 RPL19 RPL21 RPL22 RPL23A RPL24 RPL3 RPL30 RPL31 RPL32 RPL34 RPL35A RPL36 RPL36AL RPL37 RPL37A RPL38 RPL41 RPL5 RPL7 RPL8 RPL9 RPLP1 RPLP2 RPS11 RPS12 RPS13 RPS16 RPS20 RPS21 RPS23 RPS24 RPS25 RPS27 RPS27A RPS29 RPS3A RPS5 RPS6 RPS8 RPS9 RRBP1 RSRP1 RTRAF S100A10 S100A13 S100A16 S100A6 S100B SAT1 SAT2 SCARA5 SCARB1 SCD SCD5 SCG5 SCN7A SDCBP SDHC SEC14L1 SEC31A SEC63 SELENOK SELENOM SELENOS SEPTIN10 SEPTIN11 SERF2 SERPINE2 SERPINF1 SERPING1 SERPINH1 SET SFRP1 SFRP4 SGK1 SH3BGRL SINHCAF SIPA1L1 SLC16A1 SLC16A9 SLC18A2 SLC25A37 SLC25A5 SLC29A1 SLC2A3 SLC37A4 SLC38A2 SLC5A3 SLC8B1 SLCO3A1 SLFN11 SMAD4 SMARCB1 SMARCE1 SMC3 SMC4 SMDT1 SMOC2 SNRPB SNRPC SNRPD1 SNRPE SNRPF SNRPG SNRPN SOBP SOWAHC SOX4 SPARC SPARCL1 SPDL1 SPINT2 SPRR2F SQLE SRI SRP9 SRPX SRSF10 SRSF2 SRSF5 SRSF9 SSR4 ST13 ST3GAL4 STAR STAT1 STC1 STMN1 STMN3 SULF2 SUMO1 SUMO2 SUPT4H1 SYNE2 SYPL1 TAGLN2 TANC2 TAX1BP3 TBCB TCAF1 TCEA3 TCEAL2 TCF4 TEAD1 TFPI2 TGFBR3 TGIF1 THBS1 THOC2 TIMM13 TIMM8B TIMP2 TINAGL1 TIPARP TJP1 TKT TLE1 TM4SF1 TM7SF2 TM7SF3 TMBIM4 TMED9 TMEM106C TMEM141 TMEM176B TMEM230 TMEM258 TMEM41A TMEM9 TMEM97 TMOD3 TMSB10 TMSB4X TNFRSF12A TNNI3 TOMM7 TP53I3 TPI1 TPM3 TPT1 TRA2B TRABD2A TRAPPC4 TRIM24 TRMT112 TSC22D1 TSC22D3 TSHZ2 TSPAN6 TSPAN7 TSPYL2 TST TUBA1A TUBA1B TUBA1C TUBB TUBB4B TVP23A TXN TXN2 TXNDC12 TXNDC17 TXNIP TXNRD1 TYMS UACA UAP1 UBE2C UBE2N UBE2S UBE2T UBXN4 UBXN8 UCP2 UQCC2 UQCR10 UQCR11 UQCRQ UROS USP48 VCAM1 VCAN VCL VDAC1 VDAC3 VEGFA VGLL3 VIM VMP1 VPS35 VWC2 WASF1 WASF3 WDFY2 WFDC1 WFDC2 WIPF3 WNT6 XAF1 XBP1 YAP1 YPEL2 YWHAB YWHAE ZEB2 ZFP36L2 ZNF106 ZNF141 ZNF331 ZNF358 ZNF428 ZNF704

Column: 43587_2024_607_MOESM3_ESM.xlsx-Theca_stroma_cell_subtype-Unnamed_0
Genes (406): A2M ACTA2 ACTB ACTG2 ACTN1 ADAMTS1 ADAMTS4 ADH1B ADIRF ADISSP AEBP1 AKAP12 ANGPTL4 ANKRD37 ANXA6 AOPEP APOA1 APOC1 APOD APOE AREG ARF4 ARPC1B ARPC2 ARPC5 ARRDC3 ASPN ATF3 ATP1B3 ATP6V0B B2M BAG2 BAG3 BBLN BGN BHLHE40 C11orf96 C3 C7 CALD1 CALM3 CALR CALU CAV1 CAV2 CCDC80 CCL14 CCL2 CCL21 CCL4 CCL5 CCN1 CCN2 CCN5 CCND2 CCNL1 CD151 CD63 CD74 CD9 CDH11 CFD CFI CFL1 CHMP1B CKB CKS2 CLDN5 CLEC11A CLU CNN1 CNN2 COL14A1 COL18A1 COL1A1 COL1A2 COL3A1 COL4A1 COL4A2 COL5A1 COL5A2 COL6A1 COL6A2 COL6A3 COL8A1 COLEC11 COXFA4 CPE CPVL CPXM1 CREM CRIM1 CRYAB CSRP1 CSRP2 CST3 CSTB CTNNB1 CXCL2 CXCR4 CYB5A CYBA CYCS DAAM1 DAB2 DBNDD2 DCN DDIT4 DES DHRS2 DHRS3 DKK3 DLC1 DMD DNAJA1 DNAJB1 DNAJB9 DPP7 DPT DPYSL3 DSTN DUSP1 DUSP2 DUSP5 DYNLT1 EFEMP2 EGR2 EGR3 EIF4A3 EMILIN1 ENAH ENC1 ENG ENO1 EPS8 FBLIM1 FBLN1 FBLN5 FBN1 FERMT2 FGF7 FHL1 FIBIN FILIP1L FLNA FN1 FRMD4B FRZB FSTL1 FXYD1 GADD45B GAPDH GAS6 GATM GBP1 GEM GJA1 GLIPR1 GNG11 GSN H3-3A HAS1 HES1 HES4 HLA-A HLA-B HLA-C HLA-DPA1 HLA-DPB1 HLA-DRA HLA-DRB1 HLA-E HMGB1 HNRNPA2B1 HNRNPH1 HSP90AA1 HSPA1A HSPA1B HSPA6 HSPA8 HSPB1 HSPD1 HSPE1 HSPH1 HTRA1 HTRA3 ID3 ID4 IER2 IER3 IFI27 IFI44L IFI6 IFITM3 IGF1 IGFBP2 IGFBP3 IGFBP4 IGFBP5 IGFBP6 IGFBP7 IL32 IL6ST ILK IRAG1 IRF1 ISG15 ISLR ITGB1 ITM2A ITM2C KANK2 KLF10 KLF2 KLF6 KRT19 LAMA4 LAMB1 LAMC1 LAMP5 LAPTM4B LGALS1 LHFPL6 LIMA1 LMOD1 LPP LRP1 LRRC75A LTBP1 LTBP4 LUM LXN LY6E MAP1B MARCKS MARCKSL1 MCAM MEF2C MFAP4 MFGE8 MGP MIF MINDY2 MMP2 MMP21 MORF4L2 MSRB3 MT1E MT1X MT2A MYH11 MYH9 MYL12A MYL6 MYL9 MYLK MYOCD NAMPT NBL1 NEXN NFIB NFKBIA NHERF2 NICOL1 NID1 NID2 NNMT NOP53 NR2F1 NR4A2 NR4A3 NRP1 NSG1 OAF OGN OSTC P4HB PALLD PCDH7 PCOLCE PDIA6 PDLIM1 PDLIM3 PDLIM5 PDLIM7 PFN1 PHLDA1 PIK3R1 PIM1 PLAT PLN PLS3 PLTP PMP22 PPIB PPIC PPP1R12A PPP1R12B PPP1R14A PPP1R15A PPP2CB PRKAR2B PRSS23 PSMB9 PSME2 PTGDS PTN PXDN QSOX1 RARRES1 RBM6 RBPMS RCN1 RGS2 RNASE1 RNASE11 RND3 RPL21 RPL23A RPL38 RPL8 RPS12 RPS20 RPS21 RPS27 RPS27A RRAS RRBP1 RUNX1 S100A11 S100A6 SAT1 SELENOM SEMA3C SEPTIN7 SERPINE1 SERPINE2 SERPINF1 SERPINH1 SET SEZ6L2 SFRP1 SFRP4 SGK1 SH3BGRL SH3BGRL3 SLC2A3 SLMAP SMARCA2 SMDT1 SMOC2 SOD2 SOD3 SPARC SPARCL1 SPECC1 SPON2 SPRR2F SPRY1 SRGN SSPN STAR SUB1 SULF2 SYNPO2 TACC1 TAGLN TCEAL1 TCEAL3 TCEAL4 TCF21 TCF4 TFPI TFPI2 TGFB1I1 THBS1 THY1 TIMP1 TIMP3 TIPARP TM4SF1 TMSB10 TMSB4X TNFRSF12A TNFSF10 TPM1 TPM2 TPM4 TRABD2A TSC22D1 TSPAN8 TTLL7 TWIST1 TXNIP UAP1 UBE2S UBXN8 UTRN VCL VWF WDR1 WDR45B WNT4 ZFAND2A ZNF331 ZYX

Column: 43587_2024_607_MOESM3_ESM.xlsx-Theca_stroma_cell_subtype-gene
Genes (402): A2M ACTA2 ACTB ACTG2 ACTN1 ADAMTS1 ADAMTS4 ADH1B ADIRF ADISSP AEBP1 AKAP12 ANGPTL4 ANKRD37 ANXA6 AOPEP APOA1 APOC1 APOD APOE AREG ARF4 ARPC1B ARPC2 ARPC5 ARRDC3 ASPN ATF3 ATP1B3 ATP6V0B B2M BAG2 BAG3 BBLN BGN BHLHE40 C11orf96 C3 C7 CALD1 CALM3 CALR CALU CAV1 CAV2 CCDC80 CCL14 CCL2 CCL4 CCL5 CCN1 CCN2 CCN5 CCND2 CCNL1 CD151 CD63 CD74 CD9 CDH11 CFD CFI CFL1 CHMP1B CKB CKS2 CLDN5 CLEC11A CLU CNN1 CNN2 COL14A1 COL18A1 COL1A1 COL1A2 COL3A1 COL4A1 COL4A2 COL5A1 COL5A2 COL6A1 COL6A2 COL6A3 COL8A1 COLEC11 COXFA4 CPE CPVL CPXM1 CREM CRIM1 CRYAB CSRP1 CSRP2 CST3 CSTB CTNNB1 CXCL2 CXCR4 CYB5A CYBA CYCS DAAM1 DAB2 DBNDD2 DCN DDIT4 DES DHRS2 DHRS3 DKK3 DLC1 DMD DNAJA1 DNAJB1 DNAJB9 DPP7 DPT DPYSL3 DSTN DUSP1 DUSP2 DUSP5 DYNLT1 EFEMP2 EGR2 EGR3 EIF4A3 EMILIN1 ENAH ENC1 ENG ENO1 EPS8 FBLIM1 FBLN1 FBLN5 FBN1 FERMT2 FGF7 FHL1 FIBIN FILIP1L FLNA FN1 FRMD4B FRZB FSTL1 FXYD1 GADD45B GAPDH GAS6 GATM GBP1 GEM GJA1 GLIPR1 GNG11 GSN H3-3A HAS1 HES1 HES4 HLA-A HLA-B HLA-C HLA-DPA1 HLA-DPB1 HLA-DRA HLA-DRB1 HLA-E HMGB1 HNRNPA2B1 HNRNPH1 HSP90AA1 HSPA1A HSPA1B HSPA6 HSPA8 HSPB1 HSPD1 HSPE1 HSPH1 HTRA1 HTRA3 ID3 ID4 IER2 IER3 IFI27 IFI44L IFI6 IFITM3 IGF1 IGFBP2 IGFBP3 IGFBP4 IGFBP5 IGFBP6 IGFBP7 IL32 IL6ST ILK IRAG1 IRF1 ISG15 ISLR ITGB1 ITM2A ITM2C KANK2 KLF10 KLF2 KLF6 KRT19 LAMA4 LAMB1 LAMC1 LAMP5 LAPTM4B LGALS1 LHFPL6 LIMA1 LMOD1 LPP LRRC75A LTBP1 LTBP4 LUM LXN LY6E MAP1B MARCKS MARCKSL1 MCAM MEF2C MFAP4 MFGE8 MGP MIF MINDY2 MMP2 MORF4L2 MSRB3 MT1E MT1X MT2A MYH11 MYH9 MYL12A MYL6 MYL9 MYLK MYOCD NAMPT NBL1 NEXN NFIB NFKBIA NHERF2 NICOL1 NID1 NID2 NNMT NOP53 NR2F1 NR4A2 NR4A3 NRP1 NSG1 OAF OGN OSTC P4HB PALLD PCDH7 PCOLCE PDIA6 PDLIM1 PDLIM3 PDLIM5 PDLIM7 PFN1 PHLDA1 PIK3R1 PIM1 PLAT PLN PLS3 PLTP PMP22 PPIB PPIC PPP1R12A PPP1R12B PPP1R14A PPP1R15A PPP2CB PRKAR2B PRSS23 PSMB9 PSME2 PTGDS PTN PXDN QSOX1 RARRES1 RBM6 RBPMS RCN1 RGS2 RNASE1 RND3 RPL21 RPL23A RPL38 RPL8 RPS12 RPS20 RPS21 RPS27 RPS27A RRAS RRBP1 RUNX1 S100A11 S100A6 SAT1 SELENOM SEMA3C SEPTIN7 SERPINE1 SERPINE2 SERPINF1 SERPINH1 SET SEZ6L2 SFRP1 SFRP4 SGK1 SH3BGRL SH3BGRL3 SLC2A3 SLMAP SMARCA2 SMDT1 SMOC2 SOD2 SOD3 SPARC SPARCL1 SPECC1 SPON2 SPRR2F SPRY1 SRGN SSPN STAR SUB1 SULF2 SYNPO2 TACC1 TAGLN TCEAL1 TCEAL3 TCEAL4 TCF21 TCF4 TFPI TFPI2 TGFB1I1 THBS1 THY1 TIMP1 TIMP3 TIPARP TM4SF1 TMSB10 TMSB4X TNFRSF12A TNFSF10 TPM1 TPM2 TPM4 TRABD2A TSC22D1 TSPAN8 TTLL7 TWIST1 TXNIP UAP1 UBE2S UBXN8 UTRN VCL VWF WDR1 WDR45B WNT4 ZFAND2A ZNF331 ZYX

Column: 43587_2024_607_MOESM4_ESM.xlsx-endothelial_M_VS_O-Supplementary_Table_3_List_of_DEGs_of_scRNA-Seq
Genes (395): ABL2 ACKR1 ACTG1 ADAMTS1 ADAMTS4 ADAMTS9 ADGRF5 AHSA1 AKAP12 ANKRD37 APOD APOE APOL1 APOL6 ARAP2 ARHGAP29 ARHGDIB ARHGEF3 ARID4B ARID5A ARL13B ARL5B ARRDC3 ATF3 ATP13A3 B3GNT5 BAG3 BATF2 BAZ1A BCL3 BHLHE40 BIRC2 BIRC3 BMP2 BTNL9 C11orf96 C19orf33 C2CD4A C2CD4B C7 CAV1 CAVIN2 CBR3 CCL14 CCL2 CCL8 CCN1 CCN2 CCND1 CD55 CD74 CD83 CDKN1A CDKN1C CEBPD CEMIP2 CFLAR CGAS CHD1 CHIC2 CHORDC1 CITED4 CLDN5 CLEC14A CLEC2B CNKSR3 COL1A1 COL1A2 COL3A1 COQ10B CREM CRIP1 CRYAB CSF3 CSRP2 CTNNB1 CX3CL1 CXCL1 CXCL10 CXCL11 CXCL3 CXCL8 CXCL9 CYCS CYP1B1 DCN DDX21 DLC1 DNAJA1 DNAJA4 DNAJB1 DNAJB4 DNAJB6 DNTTIP2 DRC9 DUSP1 DUSP5 DUSP6 DYRK3 EGFL7 EGLN3 EGR1 EGR2 EIF1 EIF4A3 EIF5 ELOC EMP1 ENPP2 ERAP2 ETS2 EVA1C FAM110D FAM177A1 FAM241A FAM43A FBLN5 FILIP1 FKBP1A FLNB FLT1 FMO2 FN1 FOS FOSL1 FOSL2 FOXC1 G0S2 GADD45A GADD45B GADD45G GBP1 GBP2 GBP3 GBP4 GCH1 GEM GIMAP4 GMNN GNG11 GPBP1 GPIHBP1 GRN GTF2B H1-10 H2AZ1 H3-3B HAPLN3 HBB HELZ2 HERC5 HERPUD1 HIF1A HIPK3 HLA-DPA1 HLA-DPB1 HLA-DQA1 HLA-DQA2 HLA-DQB1 HLA-DRA HLA-DRB5 HOXD9 HSP90AA1 HSP90AB1 HSPA1A HSPA1B HSPA2 HSPA6 HSPA8 HSPB1 HSPD1 HSPE1 HSPG2 HSPH1 HTRA1 ICAM1 IER3 IFI16 IFIH1 IFIT1 IFIT2 IFIT3 IFIT5 IFITM1 IGFBP3 IGFBP7 IL32 IL6 INHBB INSIG1 INSR INTS6 IRF1 IRF7 ISG15 ISG20 ITPKC JCAD JMJD1C KCTD12 KDM6B KIAA0040 KLF10 KLF2 KLF4 LACTB LAP3 LDLR LIFR LITAF LPCAT2 LRG1 LRIG3 LRRC32 LXN MAFF MAP3K8 MAPKAPK2 MARCKS MARCKSL1 MAT2A MECOM MGP MIDEAS MIDN MLKL MMRN1 MRPL18 MRTFB MSX1 MT-ND6 MT2A MTRF1L MX1 MX2 NAMPT NANS NCOA7 NDRG1 NES NFATC2 NFE2L2 NFIA NFIL3 NFKBIA NIBAN1 NKTR NNMT NOTCH4 NPR3 NR4A1 NR4A3 NSUN6 NUFIP2 OAS2 OAS3 OASL OST4 PARP14 PCMTD2 PDCD4 PDLIM1 PELO PFKFB3 PHLDA1 PIM1 PIM3 PLAT PLAUR PLEKHO2 PLPP3 PNP PNPLA8 PPA1 PPP1R15A PPP1R15B PRDM1 PREX2 PRNP PROX1 PSMB9 PTGES3 PTGS2 RAB5A RAP1B RBM8A RBP1 RBP7 RCAN1 REL RGCC RGS16 RIGI RIPK2 RNASE1 RND1 RNF122 RNF144B RNF19B RPL27A RPL6 RRAD RSAD2 RYBP S100A11 SAP30 SAV1 SDCBP SEC14L1 SELE SEMA3G SERPINB1 SERPINB6 SERPING1 SERPINH1 SESN3 SH3BP5 SLC25A25 SLC26A2 SMTN SNRK SOCS2 SOCS3 SOD2 SOX17 SOX18 SOX7 SPARC SPARCL1 SQSTM1 SSH1 STAR STC1 STING1 STIP1 STX11 SWAP70 SYNE1 SYNJ2 TAF7 TAP1 TAPBP TCEAL4 TCEAL9 TCHH TCIM TCP1 TFPI2 TGIF1 TGM2 THBD THSD7A TIE1 TIFA TIPARP TM4SF1 TMCC3 TMEM70 TNFAIP2 TNFAIP3 TNFSF9 TOP1 TRIB1 TRIM22 TRIM25 TSC22D1 TSC22D2 TSC22D3 TSPAN13 TUBA1A TXN TXNIP TYMP UAP1 UBB UBC UBE2B UBE2D3 UGCG UPP1 VCAM1 VMP1 VWF WARS1 YBX3 YPEL2 YPEL3 ZBTB10 ZBTB16 ZC3HAV1 ZFAND2A ZNF217 ZNF267 ZNF331 ZNFX1

Column: 43587_2024_607_MOESM4_ESM.xlsx-granulosa_M_VS_O-Unnamed_0
Genes (919): AAMDC ACAA1 ACAA2 ACADS ACADVL ACAT2 ACLY ACP1 ACSL4 ACSM3 ACTA2 ACTB ACTG1 ACTR2 ACTR3 ADAMTS1 ADAMTS4 ADH5 ADIRF AHI1 AHNAK AK1 AKAP12 ALAS1 ALDH9A1 ALG13 ALKAL2 AMH AMHR2 AMOTL2 ANAPC11 ANGPTL4 ANKRD37 ANPEP ANXA1 ANXA6 AP1AR AP1S1 AP2M1 AP2S1 APEX1 APOA1 APOC1 APOE APOL6 APRT ARC AREG ARF6 ARG2 ARID5A ARID5B ARL13B ARL2BP ARPC1A ARPC1B ARPC2 ARPC3 ARPC4 ARPC5 ARRDC3 ARX ASS1 ATOX1 ATP1B3 ATP5F1A ATP5F1B ATP5F1C ATP5F1E ATP5IF1 ATP5MC1 ATP5MC2 ATP5MC3 ATP5ME ATP5MF ATP5MJ ATP5MK ATP5PB ATP5PF ATP6V0B ATP6V0E1 ATP6V1D ATP6V1F ATPAF1 ATRX ATXN10 AURKA AURKAIP1 AVPI1 B4GALT1 BAG3 BANF1 BAX BBLN BBS2 BCAS2 BCAT1 BCLAF1 BEX2 BEX3 BHLHE40 BNIP3L BOD1 BORCS7 BRD7 BRK1 BSG BST2 BTG1 BTG3 BTNL9 BUB3 C11orf96 C12orf57 C14orf119 C1QBP C1orf122 C7 CALB2 CALM1 CALM2 CALR CAMK2N1 CAMTA1 CAP1 CAPNS1 CAPZA1 CAPZB CAV2 CBX3 CCAR1 CCDC124 CCDC69 CCL2 CCN1 CCN2 CCN5 CCNB1 CCND2 CCND3 CCNH CCT3 CCT8 CD63 CD9 CD99 CDC40 CDH11 CDH2 CDKN1A CDV3 CEBPB CEBPD CFH CFL1 CHCHD10 CHD1 CHORDC1 CHURC1 CITED2 CKAP5 CLEC2B CLIC1 CLU CMTM8 CMYA5 COA3 COL11A1 COL12A1 COL15A1 COL1A1 COL1A2 COL3A1 COL4A1 COL4A2 COL6A1 COLEC11 COPE COPS6 COPS9 COPZ1 COX5A COX5B COX6A1 COX7A2 CPNE1 CPXM1 CREM CSRNP1 CTH CTNNB1 CTSA CTSC CTSL CTTN CUEDC2 CXCL2 CYB5A CYB5R3 CYC1 CYCS CYP11A1 CYP17A1 CYP51A1 CYSTM1 DAB2 DBI DCN DDB1 DDX1 DDX21 DDX24 DDX3X DDX5 DHCR24 DHCR7 DHRS2 DKC1 DLC1 DLK1 DNAJA1 DNAJA4 DNAJB1 DNAJB9 DNAJC7 DPH3 DRC9 DSP DUSP1 DUSP2 DYNLL1 DYNLT1 EBP ECEL1 ECH1 ECHS1 ECI2 EGR3 EGR4 EIF1 EIF1AX EIF1B EIF3J EIF4A3 EIF4B EIF4E EIF4EBP1 EIF5 EIF5A ELK1 ELL2 ELOB ELOC EMP1 EMP3 ENAH ENC1 ENG ENO1 EPHX1 EPS8 ERF ERG28 ERGIC1 ERH ESYT2 ETFA ETS2 EXTL2 F3 FABP5 FADS1 FAM234A FAU FDFT1 FDPS FDX1 FDXR FGFR1 FHL2 FKBP1A FLYWCH2 FNDC4 FOS FOSB FOXC1 FOXL2 FOXO1 FOXP1 FRZB FST FSTL1 FXYD1 FXYD6 GABARAPL1 GADD45A GADD45B GADD45G GADD45GIP1 GAPDH GAR1 GAS6 GASK1B GATM GBP2 GCC2 GDI2 GEM GJA1 GLOD4 GLRX3 GLRX5 GNAI2 GPRC5A GRAMD1B GRB14 GRHPR GRN GSE1 GSTA1 GSTA4 GSTK1 GSTP1 GTF2B GTF2H5 H3-3A H3-3B H4C3 HADHB HAS1 HBA1 HBA2 HBB HDAC2 HDDC2 HDGF HES1 HEXIM1 HHIP HIF1A HIGD2A HINT1 HINT2 HLA-A HLA-B HLA-C HLA-E HLTF HMG20B HMGB1 HMGB2 HMGCR HMGCS1 HMGN1 HMGN3 HMOX1 HNRNPC HNRNPH3 HNRNPK HS2ST1 HS3ST1 HSBP1 HSD17B1 HSD17B6 HSD3B2 HSDL2 HSF1 HSP90AA1 HSP90AB1 HSP90B1 HSPA1A HSPA1B HSPA6 HSPA8 HSPB1 HSPB6 HSPD1 HSPE1 HSPG2 HSPH1 HUWE1 ICAM1 ID2 IDH1 IDI1 IDS IER5L IFI27 IFI27L1 IFITM1 IGFBP2 IGFBP4 IGFBP5 IGFBP6 IGFBP7 IL1R1 IL32 IL6ST ILK IMMT ING2 INHA INSL3 IP6K2 IRF1 IRF2BPL IRF8 IRS1 IRS2 ISG15 ISG20 ISOC1 ISOC2 ITGA6 ITM2A ITPR1 IVD JAG1 JOSD1 JPT1 JUN JUND KCNMA1 KCTD12 KCTD20 KDELR2 KDM5A KIAA0040 KLF10 KLF2 KLF4 KLF6 KLHL4 KPNA2 KPNB1 KRT18 LAMA4 LAMB1 LAMC1 LAMTOR2 LAMTOR5 LAP3 LAPTM4A LAPTM4B LCMT1 LDHB LDLR LGALS1 LGALS3 LGALS3BP LHCGR LIMA1 LITAF LMNA LPL LRP1 LRRC75A LSM5 LSM7 LTAP1 LTBP4 LY6E MACROH2A1 MAFF MAGED1 MAGED2 MAP1B MAP1LC3B MARCKS MARCKSL1 MAT2A MATN2 MAZ MDH1 MDH2 MDK MEF2C MEST MGARP MGP MGST1 MICOS10 MICOS13 MIDN MIF MLF1 MLF2 MMAB MPC2 MPG MRPL12 MRPL16 MRPL27 MRPL3 MRPL34 MRPL4 MRPL41 MRPL42 MRPL51 MRPL52 MRPL57 MRPS12 MRPS21 MRPS24 MRPS34 MSMO1 MT-ND1 MT-ND2 MT-ND4L MT2A MT3 MTIF3 MVD MXRA7 MYC MYH9 MYL12A MYL12B MYL6 MYL9 NAA10 NAA38 NAF1 NAMPT NAV2 NBL1 NDFIP1 NDUFA10 NDUFA11 NDUFA12 NDUFA2 NDUFA3 NDUFA7 NDUFAB1 NDUFB1 NDUFB11 NDUFB2 NDUFB3 NDUFB4 NDUFB5 NDUFB8 NDUFC1 NDUFC2 NDUFS3 NDUFS6 NDUFS7 NDUFS8 NDUFV2 NEDD8 NFE2L2 NFIL3 NFKBIA NHP2 NICOL1 NIT2 NME1 NME4 NOB1 NONO NOP10 NOP53 NPM1 NR2F2 NR4A1 NR4A2 NR4A3 NR5A1 NREP NRP1 NSG1 NUSAP1 OAF OLA1 OLFML3 OSBPL1A OSR2 OST4 OSTC P3H2 P4HB PAPSS2 PARK7 PARP1 PCBP2 PCOLCE PCSK6 PDCD4 PDCD5 PDCD6 PDE10A PDGFRA PDHB PDIA6 PDK4 PDLIM3 PEBP1 PEG3 PFDN4 PFN1 PGAM1 PGK1 PGP PGRMC1 PHF6 PHGDH PHLDA1 PHPT1 PIM3 PKM PLA2G12A PLAGL1 PLAUR PLD3 PLIN2 PLIN3 PLS3 PLSCR1 PLXDC2 PNPLA8 PNRC1 POLD4 POLDIP2 POLR2G POLR2I POLR2J POLR2L POMP POR PPA1 PPA2 PPIA PPIB PPIC PPIL4 PPM1G PPP1CA PPP1CC PPP1R12A PPP1R12B PPP1R14B PPP1R7 PPP3CA PPP4C PRDX2 PRDX3 PRDX5 PRDX6 PRKAR2B PRMT1 PRNP PRPF40A PRPS2 PRSS23 PSAP PSMA1 PSMA2 PSMA3 PSMA4 PSMA5 PSMA6 PSMA7 PSMB1 PSMB2 PSMB3 PSMB5 PSMC3 PSMD2 PSMD8 PSME2 PSMG2 PTCH2 PTOV1 PXDN PYCARD RAB18 RAC1 RAD21 RAD23B RALBP1 RAN RANBP1 RARRES2 RASD1 RASL11A RBBP6 RBP1 RBX1 RCN2 RDX REEP6 REL RESF1 RGCC RGS2 RHBDD2 RHOB RHOC RNASE1 RNASEH2C RNASEK RNF187 RNF7 RPL10 RPL13 RPL13A RPL14 RPL15 RPL17 RPL21 RPL23 RPL23A RPL24 RPL26L1 RPL27A RPL3 RPL30 RPL31 RPL36 RPL36AL RPL37A RPL38 RPL7 RPL9 RPN2 RPS11 RPS12 RPS16 RPS20 RPS21 RPS23 RPS27 RPS27A RPS27L RPS29 RPS6 RPS8 RPS9 RRAD RSF1 RTF2 RTRAF S100A10 S100A13 S100A16 S100A6 SAT2 SBDS SCARB1 SCD SCN7A SDHC SEC14L1 SEC61G SEC63 SELENOH SELENOK SELENOM SELENOW SEMA6A SERF2 SERPINE2 SERPING1 SERTAD1 SF3B6 SFRP1 SH3BGRL3 SIGLEC11 SLC16A9 SLC25A1 SLC25A3 SLC25A39 SLC25A5 SLC2A4RG SLFN11 SLIRP SMC3 SMDT1 SMS SNCA SNRPB2 SNRPC SNRPD3 SNX17 SNX6 SOD2 SOWAHC SPARC SPCS1 SQLE SRM SRP9 SRPX SRSF11 SRSF9 SSBP3 SSR4 STAR STC1 STMN1 STMP1 STOML2 SUB1 SULF2 SUMO1 SUMO2 SUPT4H1 SUSD3 SYPL1 TAF7 TAGLN TALDO1 TAX1BP3 TBCA TCAF1 TCEAL2 TCEAL4 TCF25 TCF4 TEAD1 TFPI2 TFRC THBS1 THOC2 THOC7 THRAP3 TIMM13 TIMM17A TIMM8B TIMP1 TIMP2 TIPARP TKT TLE5 TM7SF2 TMED10 TMED5 TMEM123 TMEM176A TMEM230 TMEM258 TMEM41A TMEM70 TMEM9 TMEM97 TMOD3 TMSB4X TNFRSF12A TNNI3 TOMM7 TPI1 TPM1 TPM3 TPM4 TRAPPC4 TRAPPC5 TRAPPC6A TRIB1 TSC22D1 TSC22D3 TSG101 TSHZ2 TSLIG3A TSPAN3 TSPAN6 TSPYL2 TST TUBA1B TUBA1C TUBB TUFM TXLNG TXN TXN2 TXNDC17 TXNIP TXNL1 TXNL4A TXNRD1 TYMS UAP1 UBE2I UBE2M UBXN4 UQCC2 UQCR10 UQCR11 UQCRC1 UQCRFS1 UQCRQ USP8 VCAM1 VCAN VCL VDAC1 VDAC3 VIM VMP1 VPS35 WDFY2 WDR1 WFDC1 WFIKKN2 XBP1 YBX3 YPEL3 YWHAB YWHAZ ZBTB21 ZC3HAV1 ZDBF2 ZFP36L2 ZNF141 ZNF160 ZNF292 ZNF331 ZNF428 ZNF593 ZNF704 ZNHIT1

Column: 43587_2024_607_MOESM4_ESM.xlsx-monocyte_M_VS_O-Unnamed_0
Genes (928): ABHD5 ACADVL ACAP2 ACP5 ACSL1 ACTB ACTG1 ACTR2 ADA2 ADAM10 ADAMTS1 ADAMTS4 ADGRE2 ADIRF AGTRAP AHCYL1 AHNAK AHSA1 AKAP12 AKIRIN2 ALDH1A1 ALDH2 ALOX5AP ANKRD22 ANKRD37 ANKRD44 ANP32B ANPEP ANTXR2 ANXA1 ANXA11 ANXA2 AOAH AP1S2 AP2M1 AP2S1 APLP2 APOBEC3A APOC1 APOE APP AQP9 AREG ARHGDIB ARL4A ARL4C ARL6IP5 ARPC1B ARPC2 ARPC3 ARPC4 ARPC5 ARRB2 ASAH1 ASGR1 ASH1L ATF4 ATF5 ATP1B1 ATP1B3 ATP2B1 ATP5F1B ATP5F1D ATP5MC3 ATP5MJ ATP5PB ATP6AP2 ATP6V0B ATP6V0D1 ATP6V0E1 ATP6V1B2 ATRX AUP1 AZI2 B2M B3GNT5 BAG3 BASP1 BAZ1A BCAS2 BCL2 BCL2A1 BCLAF1 BHLHE41 BLVRA BLVRB BNIP2 BNIP3L BPTF BRAF BRI3 BRK1 BST1 BTF3 BTK BZW1 C11orf96 C19orf38 C1QA C1QB C1QC C1S C1orf162 C3 C5AR1 C9orf72 CACYBP CALHM6 CALM1 CALM3 CAMK1 CANX CAP1 CAPG CAPN2 CAPNS1 CAPZA1 CAPZA2 CAT CBX6 CCDC69 CCL2 CCL20 CCL3 CCL3L1 CCL4 CCL4L2 CCN2 CCND1 CCND3 CCNI CCNY CCR1 CCR7 CCRL2 CCT4 CD14 CD164 CD1C CD1D CD27 CD300E CD300LF CD302 CD36 CD37 CD38 CD40 CD44 CD48 CD52 CD55 CD68 CD69 CD74 CD79A CD83 CD86 CD93 CD99 CDC42 CDV3 CEBPB CEBPD CELF2 CENPU CEP350 CERT1 CFD CFL1 CFP CGAS CH25H CHD1 CHMP1B CHORDC1 CHP1 CHST11 CHSY1 CHURC1 CKS2 CLDN1 CLEC10A CLEC12A CLEC2B CLEC4A CLEC4E CLEC5A CLEC7A CLEC9A CLTA CLTC CMTM3 CMTM7 CNPY3 COL1A1 COL1A2 COL3A1 COMT COPA CORO1A COTL1 COX4I1 COX5A COXFA4 COXFA4L3 CPPED1 CPVL CREB5 CREG1 CRYAB CSDE1 CSF1 CSF3R CSRNP1 CSTA CTDSP1 CTNNA1 CTSA CTSB CTSD CTSS CUX1 CXCL10 CXCL11 CXCL2 CXCL3 CXCL8 CXCL9 CYBB CYFIP1 CYP1B1 CYRIA CYTIP DAB2 DAZAP2 DDX17 DDX60L DERL3 DIAPH1 DMXL2 DNAAF1 DNAJA1 DNAJA4 DNAJB1 DNAJB4 DNAJB6 DOCK11 DOK2 DPYSL2 DRAM1 DUSP1 DUSP4 DUSP5 DYNC1H1 ECHS1 EEF1A1 EEF1B2 EEF1D EGR1 EID1 EIF2AK2 EIF2S3 EIF3A EIF3E EIF3F EIF3H EIF3L EIF3M EIF4A3 EIF4EBP1 EIF4G2 EIF5 EIF5B ELF1 EML4 EMP1 EMP3 ENY2 EPSTI1 EREG ERN1 ETHE1 ETS2 EVI2B EVI5 F13A1 FABP5 FAM107B FAM120A FAM177A1 FARP2 FBXL5 FBXO6 FCER1A FCER1G FCGR1A FCGR2B FCGRT FCN1 FDX1 FGD4 FGL2 FGR FHL2 FKBP11 FKBP1A FKBP4 FLI1 FLNA FOLR3 FOS FOSB FOSL2 FOXO3 FOXP1 FPR1 FPR2 FPR3 FTH1 FTL FUCA1 FXYD5 FYB1 FYN G0S2 GABARAP GABARAPL1 GADD45A GADD45B GALNT1 GAPDH GAPT GAS7 GBP1 GBP2 GBP4 GBP5 GCA GDI2 GEM GK GK5 GLA GLB1 GLIPR1 GLRX GLS GMFG GNAI2 GNAI3 GNAQ GNB2 GOLGA3 GPCPD1 GPNMB GPR183 GPR84 GPSM3 GRK3 GRN GSAP GSTO1 GUCY1A1 H1-2 H2AC6 H3-3A H3C4 H4C3 HAPLN3 HAPSTR1 HBA1 HBA2 HBB HBEGF HCK HCST HDGF HEBP1 HEBP2 HECA HELZ HES1 HEXB HIGD2A HIVEP1 HLA-A HLA-C HLA-DOA HLA-DPB1 HLA-DQA1 HLA-DQA2 HLA-DRB5 HLA-E HLA-F HMGA1 HMGN3 HMOX1 HNMT HNRNPK HSD17B11 HSP90AA1 HSP90AB1 HSP90B1 HSPA1A HSPA1B HSPA4 HSPA6 HSPA8 HSPB1 HSPD1 HSPE1 HSPH1 ID2 IDO1 IER2 IER3 IER5L IFI30 IFI44 IFI44L IFI6 IFIT1 IFIT3 IFITM3 IFNGR1 IL10 IL17RA IL1A IL1B IL1RAP IL1RN IL32 IL6 INHBA IPO7 IQGAP1 IQGAP2 IQSEC1 IRAK2 IRAK3 IRF1 IRF8 IRS2 ISG20 ITGA4 ITGAM ITM2C IVNS1ABP JAML JARID2 JCHAIN JDP2 JMJD1C JUN JUNB KCNAB2 KCNE3 KDELR2 KLF2 KLF4 KLF7 KMT2C KMT2E KYNU LAMP2 LAMTOR1 LAP3 LAPTM5 LARP7 LATS2 LCP1 LDHA LDLR LEPROT LGALS1 LGALS2 LGALS3 LGALS8 LGALS9 LILRA2 LILRA5 LILRB2 LILRB3 LIMS1 LMNA LRG1 LRP1 LRRFIP1 LRRK2 LSP1 LTA4H LTAP1 LTB LY6E LY86 LY96 LYPLA1 LYZ MACF1 MACROH2A1 MAF1 MAFF MALT1 MAN2B1 MAP2K1 MAP3K13 MAP3K8 MCEMP1 MCL1 MCOLN1 MCRIP1 MEAF6 MEGF9 METTL9 MFF MFSD1 MGST1 MGST2 MIDN MIS18BP1 MKRN1 MMP19 MNDA MPEG1 MPHOSPH6 MRC1 MRPL18 MS4A4A MS4A6A MS4A7 MSN MT-CO1 MT-CO2 MT-CYB MT-ND3 MT-ND4 MT-ND6 MT1X MT2A MTDH MX1 MX2 MYC MYDGF MYH11 MYL12B MYL6 MYO1F MYO1G MZB1 NAAA NAF1 NCF2 NCOA4 NCOR1 NDRG1 NDUFA11 NDUFAB1 NDUFB3 NDUFB5 NEDD8 NEDD9 NFAM1 NFKB1 NFKBIE NICOL1 NIPBL NOP10 NOP58 NOPCHAP1 NR4A2 NRG1 NRGN NRIP1 NRP2 NUDC NUP214 OAS1 OAS2 OCIAD1 ODC1 OLR1 OSBPL1A OSBPL8 OSM OSTF1 OTUD1 OXSR1 PABPC1 PAK1 PALM2AKAP2 PAPSS1 PARP9 PCBP1 PCF11 PDCD6 PDCD6IP PDCL3 PDE4B PDE4D PDGFB PECAM1 PEPD PER1 PFDN5 PFN1 PGAM1 PGD PGK1 PGLS PHACTR1 PHC2 PHKB PHLDA1 PIM3 PKIB PKM PKN1 PKN2 PLA2G7 PLAAT3 PLAAT4 PLAU PLBD1 PLD3 PLEK PLEKHO1 PLSCR1 PLXDC2 PLXNB2 PLXNC1 PMAIP1 PMP22 PNRC1 POLR1D POU2F2 PPA1 PPIF PPP1CA PPP1CC PPP1R15B PPP2R1A PPT1 PRCP PRDX4 PRELID1 PRKAR1A PRKCB PRMT9 PRNP PSAP PSMA6 PSMB9 PSME2 PSMG2 PSTPIP1 PTEN PTGES3 PTK2B PTP4A2 PTPN1 PTPN6 PTPRC PTX3 PUM1 QSOX1 RAB11A RAB13 RAB31 RAC1 RAP1A RAP1B RASGEF1B RASSF2 RASSF4 RBBP8 RBM12 RBM3 RBMS1 RBP7 RBX1 RCBTB2 RCSD1 REL RFLNB RGCC RGS1 RGS16 RGS19 RHOA RHOG RHOH RHOU RILPL2 RLF RNASE1 RNASE2 RNASE6 RNF13 RNF130 RNF139 RNF141 RNF181 RNF7 RNPEP RNPEPL1 RPL13A RPL23A RPL27A RPL31 RPL34 RPL36AL RPL37A RPL38 RPL39 RPS13 RPS18 RPS20 RPS24 RPS26 RPS27L RPS29 RPS3A RPS6KA3 RRAGA RRAS RRBP1 RTRAF RXRA S100A10 S100A12 S100A4 S100A6 S100A8 S100A9 SAMD9 SAMHD1 SAMSN1 SAP30 SAP30L SARAF SAT2 SDC2 SDCBP SDHC SDS SEC11C SEC22B SEC61G SELENOK SELENOM SELENOS SELENOT SELPLG SERPINA1 SERPINB2 SERPINB8 SERPING1 SERPINH1 SETX SF3B6 SGK3 SGMS2 SH3BGRL SH3BGRL3 SH3BP2 SH3BP5 SHISA5 SHPRH SIGLEC1 SLA SLAMF7 SLC11A1 SLC16A10 SLC1A5 SLC25A3 SLC25A5 SLC2A3 SLC38A1 SLC38A2 SLC3A2 SLC40A1 SLC44A1 SLC7A7 SMDT1 SMS SNAI1 SNCA SNRPD3 SNX2 SNX27 SOCS1 SOCS3 SOD1 SPAG9 SPARC SPG21 SPI1 SPTLC1 SPTLC2 SQOR SQSTM1 SRA1 SRRM1 SRRM2 SRSF7 SSH2 SSR1 SSR2 SSR4 STAB1 STAR STAT1 STING1 STIP1 STK17B STMP1 STX11 STX4 STXBP2 SULF2 SULT1A1 SUMO1 SUMO2 SYK TALDO1 TAP1 TAX1BP1 TCEAL4 TCHH TCIRG1 TCP1 TET2 TFDP2 TFRC TGFBI TGOLN2 THBD THBS1 TIMP1 TIMP2 TKT TLE4 TLR4 TM4SF1 TMBIM4 TMBIM6 TMEM107 TMEM123 TMEM167A TMEM170B TMEM176B TMEM219 TMX4 TNF TNFAIP2 TNFAIP6 TNFAIP8 TNFSF13 TNFSF13B TOP1 TOR3A TPI1 TPM3 TPRA1 TPT1 TRAF1 TRAPPC1 TRAPPC5 TREM1 TRIM25 TRIM38 TRPS1 TSC22D3 TSPO TSTD1 TTC19 TTC3 TTYH3 TUBA1B TXN TXNDC17 TXNDC5 TYROBP UBAC2 UBB UBC UBE2F UBE2R2 UCP2 UHMK1 UQCR11 UQCRB UQCRC1 USP3 USP8 VAMP5 VAPA VCAN VEGFA VIM VMO1 VMP1 VSIG4 VSIR WARS1 WAS WASHC4 WBP1L WDR45B WDR83OS WNK1 WSB1 XRN2 YBX3 YWHAB ZDHHC20 ZEB2 ZFAND2A ZFAND5 ZFP36 ZFP36L1 ZFP36L2 ZNF207 ZNF267 ZNF292 ZNF467
